Gene lists read by software from the paper's tables and supplementary files (Rummagene). Names were converted to human gene symbols, whatever the organism studied; row order is not kept.

Genes (11): VEGFA, CDKN1B, FLCN, ABCA5, LPAR6, GAPDH, LMO4, CEBPB, FZD1, FGFR2, ROCK1
Column: pone.0283737.s005.docx-0-Gene
Caption: Fast Real-Time PCR system using iTaq Universal SYBR Green Supermix (Bio-Rad) using specific primers (**S1 Table**)  Primers for RT-qPCR expression validation of genes of human liver tissues.(DOCX)  Click here for additional data file

Paper: PMC10062558
